Gene lists read by software from the paper's tables and supplementary files (Rummagene). Names were converted to human gene symbols, whatever the organism studied; row order is not kept.

Genes (13): CXCL13, C1R, CCR7, C4B, CXCR5, IL1B, MS4A1, CCL19, C3, CD19, LAMP3, CD83, LTB
Column: ceg-18-215.nxml-Table_2-Gene_Name

Paper: PMC12452970
